Gene lists read by software from the paper's tables and supplementary files (Rummagene). Names were converted to human gene symbols, whatever the organism studied; row order is not kept.

Genes (163): ABI3 ADH1C AGR2 APOBEC3C ARHGDIB ARL14 ATF3 BIN2 BPIFB1 C6orf58 CCL3 CCL5 CCR7 CD2 CD27 CD3D CD3E CD52 CD63 CD8B CFB CHCHD2 CISH CITED2 CLEC2D COL1A1 COL1A2 COL3A1 CORO1A CREM CRTAM CST7 CTSW CXCL13 CXCL3 CXCL8 CXCR6 EIF2AK2 EOMES EPSTI1 EVI2A EVI2B FASLG FCER1G FCGR3A FGFBP2 FYB1 GAPDH GAST GBP5 GLIPR2 GNG2 GNLY GOLM1 GPR183 GPR65 GTF3C6 GZMA GZMB GZMH GZMK GZMM HBA2 HBB HCST HLA-DRB5 HLA-F HOPX HSPA1A IFI16 IFNG IGFBP7 IGLL5 IL2RG IL32 IL7R ISG15 ITGA4 ITGB7 KLRB1 KLRC1 KLRD1 KLRG1 KRT19 KRT86 LAG3 LPXN LSP1 LTF LYZ MATK MCUB MIA MMP1 MSMB MX1 NKG7 NR4A2 OASL OLFM4 P2RY8 PDCD1 PDK4 PGC PIGR PIK3R1 PIM1 PLEKHF1 PLP2 PRF1 PRMT9 PRR4 PSCA PSMB9 PTPN7 PTPRC PTPRCAP PTTG1 RAC2 RBPJ REG1A REG3A REL RGCC RGS1 RHOH RNASE1 RORA RPS4Y1 SAMD3 SAMD9L SAMSN1 SELL SH2D1A SIRPG SLA SLC2A3 SPARC SPON2 SRGN SSR4 SST SYNE1 TAGAP TENT5C TFF3 TIGIT TMC5 TNF TNFRSF18 TNFRSF4 TUBA4A TYROBP UBB UBE2L6 UCP2 VAMP5 VIM XCL1 XCL2 ZEB2 ZG16B ZNF683
Column: DataSheet2.CSV--Gene_Symbel
Caption: Click here for additional data file

Paper: PMC9136039
